Paper: PMC9218807
Gene lists read by software from the paper's tables and supplementary files (Rummagene). Names were converted to human gene symbols, whatever the organism studied; row order is not kept.

Column: Table3.xlsx-Sheet1-id
Caption: Click here for additional data file
Genes (519): AARS1, AARS2, AASS, ABCA7, ABCB6, ABCF3, ABHD5, ABHD8, ACAA2, ACOX1, ACTMAP, ACTR8, ADCY5, ADH5, ADIPOQ, ADM5, AFAP1L1, AGAP3, AGAP4, AGAP6, AGAP9, AGRN, AKAP5, AKR1E2, ALDH1A3, ALPP, ANAPC2, ANKRD13D, ANKRD6, ANKS3, ANKZF1, ANO1, AP3M2, APOD, ARHGEF1, ARHGEF17, ARHGEF4, ARMC5, ARMCX6, ARRDC1, ARV1, ASAH1, ASB6, ATF5, ATG4B, ATN1, ATP13A1, ATP1B2, ATP2A1, ATXN2L, B3GAT3, B3GNT4, BAG3, BAHD1, BRD2, BRD9, BRICD5, BST2, BTNL9, C1orf35, C2CD2L, C3orf18, C5orf46, CA4, CAMTA2, CAPRIN2, CAV2, CCDC77, CCDC78, CCDC8, CCDC9, CCL28, CCN1, CCNA2, CCNB1, CCRL2, CCS, CD177, CD24, CD36, CD72, CDAN1, CDC25C, CDCA2, CDK5RAP2, CDR2L, CEACAM5, CENPT, CHD3, CHKB, CHPF, CHST1, CHST14, CHSY3, CILP, CILP2, CLCA1, CLDN11, CLDN23, CLK2, CLK3, CLMB, CLYBL, CNNM3, CNOT3, COMP, COPS4, COPS7A, COQ10A, COX18, COX4I2, CRMP1, CROCC, CRY2, CRYBB3, CSAD, CSNK1E, CTC1, CTDSP1, CTNNB1, CXCL14, CYP1B1, CYTH2, D2HGDH, DDIT3, DDX11, DEF6, DENND4B, DHRS7, DHX16, DHX58, DNAH1, DNAI4, DNAJC17, DNASE1L2, DNASE1L3, DPH7, DPP7, DTNA, DUSP22, DYNC1I1, EFHD1, EFNB3, EHD1, EIF2B5, EMC3, EML2, ENO2, ENO3, ENPEP, ENTREP3, EPHB2, ESCO2, ESM1, ETV5, EXOC3L4, F2RL2, FABP4, FAM117A, FAM131A, FAM193B, FAM24B, FASTK, FBLN7, FBXL2, FBXL5, FBXL8, FES, FKBP4, FLT1, FLT4, FOXD1, FOXS1, FRMD4A, FSCN2, FUCA1, GABBR1, GAL3ST4, GALE, GDE1, GIGYF1, GNG12, GPC1, GPRASP1, GPRC5B, GPX3, GRIPAP1, GRP, GSR, H2AC6, H2BC21, H2BC5, HDAC10, HDAC7, HEXB, HEY2, HEYL, HIGD1A, HIGD1B, HIRIP3, HLX, HMGN2, HOMER3, HOXB4, HOXC11, HOXC4, HOXC6, HOXD13, HSF4, HSH2D, HSPA1L, HYAL1, HYCC1, IGF1, IGFBP3, IGSF9, IL15RA, IMPA2, ING5, INO80E, INPP5E, INTS1, IRF7, ISM1, ITLN1, JAG2, KAZALD1, KCNE4, KCNJ11, KCNJ8, KCNQ4, KCP, KCTD1, KCTD13, KDM4B, KIFC2, KLHDC4, KLK12, KPNA2, KREMEN2, KRI1, KRT16, LAG3, LAMB3, LAMP5, LENG8, LETMD1, LHX6, LIME1, LMAN2L, LMNTD2, LPAR2, LRCH4, LRRC56, LRRC59, LRRC8A, LRRN2, LTB4R, LTB4R2, LZTS1, LZTS2, MADD, MAFK, MAN2A2, MAN2C1, MAP2K7, MAP3K10, MAP3K14, MAPK11, MAPK12, MAPK15, MATCAP1, MEGF6, MEPCE, MICALL2, MID2, MIER2, MORC2, MOSPD3, MPC1, MPC2, MPRIP, MRPL37, MRPS5, MTM1, N4BP3, NDOR1, NEBL, NEURL4, NFATC2IP, NFKB2, NFKBIL1, NGF, NGFR, NISCH, NOL3, NOP14, NOS2, NOXA1, NPDC1, NRP1, NTRK2, NUAK1, NXF1, OLFM2, ORC1, OXTR, PACS1, PADI1, PALMD, PAQR6, PARM1, PARP10, PARP6, PAX6, PBX4, PBXIP1, PCDHB11, PCDHB2, PCDHB5, PDSS2, PELP1, PGF, PHGDH, PHRF1, PIDD1, PLA2G15, PLAC1, PLCB1, PLEC, PLEKHH3, PLXNA3, PLXND1, PNN, PNP, POFUT4, POLG, POLM, POLR3A, PPM1M, PPP1R13L, PPP1R26, PPRC1, PRELP, PRICKLE1, PRKD2, PRRT2, PRSS35, PSMA5, PTOV1, PTPN6, PXDC1, QSOX2, RAB3IL1, RAB6B, RABGAP1, RAD52, RASGRP3, RBCK1, RBM17, RBM6, RBP7, RCCD1, REXO4, RFX1, RIMKLB, RIN2, RIPK4, RNF157, RNF207, RNF208, RPRM, RPS6KA1, RRAGB, RUSC2, S1PR3, SAFB2, SALL1, SAMD4B, SART1, SART3, SDR39U1, SEC31B, SEMA6C, SFRP2, SFSWAP, SH2B1, SH3D19, SHFL, SKIC2, SLC13A2, SLC19A1, SLC23A3, SLC35D1, SLC35G2, SLC39A8, SLC4A11, SLC4A2, SLC6A1, SLX9, SMARCD3, SNAPC3, SNAPC4, SNX7, SORT1, SOWAHA, SOX12, SOX13, SP4, SPATA6, SPESP1, SPRN, SPTBN5, SRD5A1, SRI, SRMS, SRPX, STAC3, STK25, STK31, SUCLG2, SULT1B1, SUPT5H, SURF2, SURF6, SUSD5, SYT8, TAF1C, TAOK2, TBC1D8, TBKBP1, TCAIM, TCF7L1, TDRD7, TERF2IP, TERT, TGFB2, TGFB3, THOC7, TIGD7, TINAG, TIPE3, TLX1, TMCO6, TMEM150A, TMEM165, TMEM39A, TMEM86B, TMEM88, TMEM98, TNK2, TNNT1, TNPO2, TPP1, TRAF2, TRAP1, TRAPPC14, TRIM41, TRIM56, TRIM6, TRIP10, TRPM5, TSPAN14, TUBA1C, TULP3, UAP1L1, UBE2G2, UBXN8, UCHL1, UCN, UGT2A3, ULK1, ULK3, UPF3B, USP20, USP38, USP53, UTS2, VAMP1, VARS2, VAT1, VEGFC, VMA22, VPS18, VPS9D1, VRTN, VWA5A, WIPI1, WT1, WTIP, XAB2, XPO7, YBX3, YJU2B, YPEL3, ZBTB48, ZCWPW1, ZDHHC1, ZFTRAF1, ZFYVE19, ZFYVE27, ZMAT1, ZMIZ2, ZMYND19, ZNF142, ZNF2, ZNF276, ZNF282, ZNF316, ZNF362, ZNF408, ZNF428, ZNF552, ZNF592, ZNF618, ZNF692, ZNF736, ZNF777, ZNF792
